Paper: PMC12391371
Gene lists read by software from the paper's tables and supplementary files (Rummagene). Names were converted to human gene symbols, whatever the organism studied; row order is not kept.

Column: 41597_2025_5873_MOESM2_ESM.xlsx-datasets-gene_name
Genes (1077): VCAN CRIP2 L1CAM NME2 NUP85 PIP4K2A SORBS2 SYNCRIP XPNPEP1 ATP6V1A NUDT3 CA2 CLTB PURA RACK1 TARS1 TUBB2B YWHAZ ATP5PD SLC17A7 PI4KA TPD52L2 TPI1 ATP1B1 ARPC2 PPP1CA PPT1 SYNGR1 LASP1 LGALS3BP CCT2 CTNND1 CORO1B ITPR1 TPT1 RHOB TUBB4A ATP5F1C STK24 TAGLN3 GLUL PPP1R7 CPNE5 STX7 HSP90AB1 TMX4 TUFM NDUFA8 NAPB COPS8 MGLL SLC2A1 AQP4 PSMC2 CACNA2D1 SCN2B NUDC PPP1R1B SYNGAP1 CISD1 ERP29 RPN1 RAB21 PICALM HOMER1 GSTA3 KCNJ10 SYT12 PEA15 ADCY5 GRM4 RAP2B YWHAH NLGN2 ACTN4 LIN7C NHERF1 MYADM SLC32A1 ST13 ACTA1 KDR APBB1 DNAJA2 MAPRE3 MT-ATP8 DPYSL2 SLC8A1 SV2B HNRNPD ATP6V1H PSMD1 RPS12 VAPB DYNC1LI2 PLXNA2 VCP CAMK2A PDHB NLGN3 PCLO GNB2 NADK2 PURB ALDOA TSG101 ACTN1 LANCL1 HAPLN1 PFKP ATP6V1B2 SPHKAP AFDN ARPC1A MAP2 HPCA SLC25A4 GSK3A GSTM2 PSMA3 HSD17B12 TMSB10 PSMA5 PAK5 DLGAP1 RPS9 DYNC1H1 ITPKA CALM1 PTGES3 PSMB6 BCAS1 PGAP1 SLC9A1 RAC1 PDXP TMX2 GNAI1 PSMD2 RPS10 LINGO1 STX16 ENO2 ACTR3 PRKAR1A EZR ALCAM ARL3 DCLK2 EHD3 TUBA1A RPL9 SLC38A3 EIF6 SEPTIN8 EVL TUBB3 CALM2 PCSK1N AP3M2 GAP43 VAMP4 CAMK2B ATP2B3 RAB2A CYC1 AP1M1 ABLIM2 GPR37L1 DLGAP4 PNP CALB1 PSMB1 PEBP1 LAMP1 SNPH KIF5B TMEM163 PDE2A MOB4 GRIA3 GMFB GAD2 SH3GL1 ACP1 RAB6B IPCEF1 S100B MTFR1L FLOT2 DNAJA3 PHGDH RPS27A EIF4H MGST3 CMPK1 ANXA6 PRKCG LDHB CHGB AGAP2 ATP1B2 SNAP25 RPL30 CDC37 DCX ADAM23 STOML2 BSN H3-3B SLC24A2 PGAM5 NLRP12 VPS45 CD81 TSC22D1 UBR4 SLC27A4 TRAP1 TRIM3 PDAP1 TCP1 VDAC2 HSPH1 AP2A2 PAK3 SPTAN1 BAIAP2 CPE ALDH7A1 HMGB1 CSPG5 CAP1 LSAMP PRPS1 PFN2 PALM PDE4DIP NRXN1 CADPS SHH SFI1 RAPGEF2 CENPU SCN2A S1PR1 GABBR2 PYGM PDCD6IP DSTN RAB3C DNM2 CACNA1A TMEM65 DOC2A KPNB1 VPS35 RP1 DCTN4 DCTN2 ATL1 SCRN1 PLGRKT ATP2B2 RALA PPP1CC ARPC5L GNG7 ME3 STXBP1 GRID2 CAMK2G CAND1 PC ATP1A3 PHB2 CLK2 FAM193A RPS4X SEPTIN7 APRT SNAP91 IMPACT STIP1 FASN NDUFB4 NRXN3 RPS26 COPS4 NECAP1 GLO1 FXYD1 ARL8B PPP3R1 ALB MAP6 PLPPR4 PRNP KIF5C CLDN11 GNAI2 NAP1L4 ATP6AP1 RAB18 ATP5MG AARS1 SIRT2 ARL8A CFL1 MDH1 MIF NEFL YKT6 INA P4HB RASGRF2 DBNL TMED10 LGI1 ATP1A2 ATP6V1C1 PVALB LRRC17 PGM1 DPP6 MT3 SNAP29 COX5B CUTA STX12 CCDC22 RPL6 CACNA2D3 VPS26A SHANK1 PYGB NCEH1 CBR1 GDA STMN1 PIK3C3 RPL12 NRCAM MT-ND4 CA8 RAP1B KALRN DDAH2 CACNB1 FIS1 BPNT1 HNRNPR LIN7A CEND1 LAMP2 SYP RPL23 BRINP1 CACNG8 PRKACA CLASP2 HK1 RAB27B STK39 NCS1 GFAP ABCF1 LSS TMSB4X NSD1 UNC13A CTNNA2 PRXL2B PPP1R9B NDEL1 PTPN11 CCT4 PREP ADD2 FAAH RPS20 NAXD PPME1 KYAT3 DYNC1LI1 SEC14L2 PTPN21 JUP PPFIA3 ARHGEF2 COX5A ERN1 SYN2 REEP6 GPI CNTN1 DNM1 OGT RAB12 RNPEP PYCR2 SKP1 AP1B1 CLIP2 GAD1 TKT BRSK1 PPFIA4 AP2S1 PPIA CNKSR2 CYFIP1 STX1A PLP1 OTUB1 FBXL16 EPHA5 VGF MAP1S CKB STX6 KIF2A HTRA4 PDE10A GNAS ARF1 SGIP1 C4BPA DNAJC11 MACF1 RIPOR1 BIN1 SV2A THY1 ATP2B1 SLC3A2 SLC6A6 GABRB3 RPL18A PRKACB RAN RPS19 DLGAP3 ABI1 PACSIN1 OLFM1 CYTH2 TUBB GNG3 MT-ND5 SLC1A3 NAPA EPHB1 FABP5 FKBP1A AKR1B1 PFKL GNA11 MRAS PSMD11 SLC4A10 WDR19 CADM3 INVS TMOD2 NAGA CTNND2 BCAN DYNLL1 HYOU1 CALB2 EPB41L1 ABHD12 ZWINT ATP12A ARPC5 ATP5PB SLC6A7 ANXA2 DPYSL5 DBN1 RPS2 TIMM29 ATP6V1B1 GSTP1 GSTO1 PRRT1 SLC25A3 POLR2M ERC1 GABRG2 ATP6V0C ASRGL1 PIP5K1C NDUFA6 ARPC3 UBB VAMP2 RIOK3 WASHC4 RGS7 OLA1 NCDN ACOT7 PDIA6 CACNG2 ATCAY SNTB2 MYL12B CDK5 TMEM33 NPTXR HPCAL4 TXNL1 PRXL2A INPP4A RASAL1 PDXK NFASC PPM1E RPN2 SEPTIN5 EMB FSCN1 VPS29 APOB MINK1 EXOC8 LHPP RAB39A YWHAG NDRG4 SPTB SEPTIN3 FLOT1 RAB2B TNR SLC12A5 CANX CDC50A SLK EFHD2 SLC4A4 SEC22B TOP2A ARL6IP5 TPM3 GABBR1 MT-ND3 IQSEC3 SFXN1 OGDHL GRK2 ADD1 ATP2A3 ACTR2 NTRK2 PTPRZ1 ST3GAL3 ENO1 ATP5F1B ATP6V0A1 HNRNPK GPM6B YWHAE CD47 PKM UQCRC2 FABP7 AAK1 LXN MAP2K1 GPM6A PPP2CA ANXA3 PLCB1 EIF5A CSNK2A1 CEP290 LRRC7 ACTG1 CPLX1 MCTS1 GDI1 RAB3B CA4 NRGN VSNL1 FXYD7 HACD3 PLXNA4 CAP2 GTF3C4 CRMP1 UTRN PAPSS2 NDUFA10 CACNB3 HOMER3 RAB35 RAB8A RPL7A CORO1A CST3 CRK PRKCB ATP6V0D1 MAPK15 MYL6 DYNLRB1 MAPRE2 CALM3 EEF1A1 EEF2 DCTN1 UBQLN1 SH3GL2 HSP90B1 MAG NDUFV1 SIRPA VDAC3 HBB ARHGDIA DDOST UQCRQ ARF3 HBA1 SCG2 DLG3 SLC6A11 RPL8 MDH2 CLCN6 SLC17A6 GAPDH HCN1 EEF1D ATP1B3 CSTB MARCKSL1 ROCK2 CYB5R3 COTL1 CAMK4 GRM5 CD59 RPL13 SLC1A6 RPS6KA6 STXBP5 PPP5C CAMK2D SUGT1 PPIB ARFGAP1 MYH9 HSP90AA1 SGTA CPNE9 YEATS2 C1orf35 CASKIN1 VAPA ATG9A SYT7 REEP5 RAB10 DLG2 ABHD16A CADM4 YWHAB DCLK1 CSRP1 RAB11B DLG1 GSN TPM1 NTM GOT1 MAP4 ADGRL3 TRAF3IP3 TUBA4A HEPACAM FGF12 KCNA2 DNAJA1 NCALD ATP5PF UQCRH GNAO1 UBE2N OCIAD1 XPO5 PAFAH1B1 CLTC RPL14 MARK2 GNB1 ATP1A1 SLC30A3 MYH10 GNAI3 PRKAR2A NCAM2 PER2 PCYOX1 WDR1 ROGDI ANXA5 NEGR1 FAM162A UFM1 SLC44A1 HMGCR GNAQ NRN1 NME1 YWHAQ WDR5 ARPP19 AKAP5 PSMB3 VTI1A ARFIP2 HINT3 TUBA1B GPS1 DPYSL3 NCAM1 SLC2A13 ACTR1A GNB4 CDH2 MT-CO2 PGK1 SHANK3 MADD SCRN3 PFDN2 RPL19 GNAZ NSFL1C TLR8 AP2B1 ESD PACS1 SSBP1 CAPNS1 ERC2 CTBP1 CASK RPL5 SACM1L RPL7 ARF5 FHIT SYT5 STRN FHL1 GIT1 PTPRF LRGUK NPTX1 TONSL APOO DPP3 JPT1 DPP10 CTNNB1 ATOX1 PSMB5 RAB3A RAB14 CYLD QDPR LRRCC1 GPR158 CAPZA1 PSMA2 SPTBN2 KCNAB2 SLC2A3 DYNLL2 PABPC1 GRM3 UQCRC1 SH3GL3 LDHA LAP3 CD200 PCP4 AKR1A1 KRAS PRKAR1B RAB6A AMPH CLTA SLC6A1 PGRMC1 DPYSL4 SYNPR STMN2 VDAC1 KPRP HDHD2 RPH3A PCMT1 HMCN1 RAB1A RPLP0 LTA4H BACE1 MOG NAPG PPP2CB NEDD8 CALR H1-4 CADM2 MAPRE1 APOE CEP162 RIMS1 APP ALDOC SUMO3 SLC7A5 RTN3 PTPRN2 HRAS SEPTIN9 RPS23 ATP6V1E1 PGAM1 RAB1B GDI2 MARK3 CDK5RAP2 EHD1 PAFAH1B3 MPP2 SYT2 MAPT MARCKS SLC8A2 DNAJA4 PPFIA2 ANKS1B PLEC RPL22 UCHL1 ATP6V1F VAT1 RAB8B HINT1 PAFAH1B2 ARPC4 CACNA1B HSPA4 SETD3 UBE2D3 RPL4 PRRT2 MYOG GABRB2 PLD3 GRIA2 DNAJC5 ACYP2 SLC10A5 ELOB RPS3 LY6H SRCIN1 MTPN HSPA5 SCAMP5 RAPGEF4 CUL5 CNTN2 TOLLIP CNP PITPNA ZNF292 SYN1 FAM131B CAPZA2 SVOP KIF5A ACSBG1 SH3GLB2 DLGAP2 PPP3CB PPM1H UBE2V2 NDRG2 CDC42 ENSA OPA1 GRIN1 FXYD6 RTN1 GABRA2 ATP5PO LRRC57 SMPD3 PSMA1 HSPA8 NDUFA9 EEF1G ENPP6 UBL4A TWF1 TSPAN2 CNRIP1 EXOC2 TPRG1L UBA1 KCNC1 EXOC7 GPSM1 MT-ND1 STAM2 ACTB CNTNAP1 GRIPAP1 DLG4 KCNA3 WDFY1 PSMB2 AP2M1 FAHD2A GRIA1 CAMKV LMNA GSK3B NTRK3 PHYHIP RPLP1 PGD CPLX2 OPCML ASAP1 SEPTIN11 RTN4 ADRA2A VAMP1 PPP2R1B GAS7 RAB31 NDRG3 IGSF8 PTPRS GABARAPL2 CNDP2 PHB1 SPTBN1 PRKCE CAPN2 GSTM4 EEF1A2 SYNGR3 PSMC5 SCAMP1 DDT ADGRL1 RUFY3 ITSN1 PSMC1 GRM2 BASP1 RAB11A GABRA1 PPFIBP2 SLC6A17 RAB7A ATP6V1G2 RAB5B PAK1 CSNK2B EIF4A2 OSBPL1A CCT3 SYT1 HPRT1 SNAP23 TEAD1 EPN1 RRAS IMPA1 GRB2 NCKAP1 PAM16 ATP6V1D MYO5A SHANK2 KLC1 KCNMA1 WDR7 HPCAL1 TRAPPC3 DYNC1I1 SLC1A2 RAB5A CRKL CCT5 PSMB4 MAPK1 GPHN CNTFR PIP4K2B GRIN2B RABGGTA RPSA NSF MAL2 AKAP12 RAB3D SERBP1 FGG RPLP2 DHRS7B GNAL PFKM PGLS KIF1B RPS8 SRC RPL18 STX1B SSR4 NPTN BRPF3 RPS6 EPDR1 RCN2 ATP2B4 MAP1A AP2A1 SST SYN3 TUBA1C PDIA3 PPP1CB SNCA AKAP7 CAPZB PHACTR1 RAP1A PPP2R2A MANF CRYM SYNPO GNB5 ATP2A2 STRN3 RPS7 ACSL6 ADD3 TTYH1 PSMA4 NEFM RPL24 MAP1B TMPRSS13 DNM3 PSMC3 ZC3H7A TUBB4B CD9 PLPP3 MAPK3 DOC2B RPS16 NCAN
